Paper: PMC10566297 (part 2 of 2)
Source: Rummagene, which extracts columns of genes from supplementary tables. Genes are given as human symbols even where the study used another organism, and not in the table's order.

Column: Table_1.xlsx-ST3-Unnamed_12
Caption: Click here for additional data file
Genes (292): AATF ACTA1 AIMP2 ANAPC1 ANP32A ANXA2 ANXA3 APEX1 APOE ARID3B ARL4A ARMC6 ATIC AURKA AURKB BAG6 BAK1 BCCIP BCL2 BIK BIRC5 BLM BRIX1 BUB1B BYSL CASP6 CASP9 CCNA2 CCNB1 CCNB2 CCND1 CCNE1 CDA CDC25C CDC45 CDC7 CDK7 CDT1 CEBPZ CENPE CHAF1A CHEK1 CHEK2 CKS1B CKS2 COIL COPS3 COPS6 CRIPTO CTBP2 CXADR DAXX DAZAP1 DCTPP1 DDX11 DHCR24 DHFR DIAPH1 DNMT3B DPPA2 DSCC1 ELAC2 EPPK1 ERBB3 ERCC5 EWSR1 EXO1 EXOSC3 EXOSC7 EXOSC8 EXOSC9 FBL FBP1 FEN1 FKBP3 FOXO4 FUBP1 FUS GADD45A GAR1 GDF9 GEMIN6 GEMIN7 GMNN GMPS GNL3 GOT2 GPRIN2 GRB7 GTF2H2 HAUS1 HDAC1 HDAC2 HMGA1 HMGB1 HMMR HNRNPAB HNRNPK HPRT1 HSP90AB1 HSPA14 HSPA2 HSPA8 HSPA9 HSPD1 HSPE1 HSPH1 ITGB3BP KAT7 KIT KPNA2 KPNB1 LCK LRIF1 LSM1 LSM3 LSM4 LSM5 LSM6 LSM7 LUC7L3 MATK MBD2 MCM10 MCM2 MCM3 MCM4 MCM5 MCM6 MNAT1 MRE11 MRM3 MRPS12 MSH2 MSH3 MSH6 MT1G MTHFD1 MUTYH MYB MYBBP1A MYBL2 MYC NACC1 NANOG NFKBIB NLE1 NME1 NME2 NOC2L NOLC1 NOP56 NOP58 NPM1 NPPB NTAQ1 NTHL1 NUCLEOLIN NUDT1 NUP153 NUP50 ORC1 ORC2 ORC6 OTX2 PA2G4 PAK1 PAK3 PARP1 PASK PBX1 PCNA PCYT1B PELP1 PFDN6 PFN1 PHB1 PHC1 PHF10 PHGDH PIAS2 PLPP2 PLSCR1 PMAIP1 PMF1 PNN POLD1 POLD2 POLG2 POLQ POLR1C POLR1D POP1 POP5 POP7 POU5F1 PPAN PPID PPM1B PRMT5 PRNP PSIP1 PSMA3 PSMA6 PSMD11 PSME3 PTMA PTPN6 PXN RAD51 RAD54L RAD9A RASL11B RBM14 RBPMS RCHY1 RECQL4 RFC2 RFC3 RFC4 RFC5 RMND5B RND1 RPA1 RPA2 RPA3 RPP40 RUVBL1 SALL4 SEPHS1 SET SIGLEC12 SIRT1 SLC19A1 SMARCC1 SMN1 SMNDC1 SNRPA SNRPB SNRPC SNRPD1 SNRPE SNRPF SNRPN SNURF SOCS1 SP1 SPAG5 SRSF1 SRSF2 SRSF3 SSB STIP1 STRBP STX3 STXBP2 STXBP3 SUMO1 SUPT3H SYNCRIP TARBP2 TCERG1 TCOF1 TDP2 TIMCC TK1 TMPO TMSB4Y TNFRSF8 TNNI3 TOE1 TP53 TPX2 TRAIP TRIM28 TRIP13 TUBA3C U2AF1 UNC119 UNG VAMP8 VASP WDR33 WDR77 WEE1 WRAP73 WRN XRCC5 ZFP42 ZNF165 ZNF281 ZNF593

Column: Table_1.xlsx-ST3-Unnamed_13
Caption: Click here for additional data file
Genes (78): AASS ACAA2 ALDH3B1 AMT AP1M2 ARFGEF1 ATP6V0E1 ATP6V1D BMPR1A CCNB1IP1 CDO1 CELF1 CLN5 CNTNAP2 COBL CRABP1 CRIM1 CRIPTO CRKL CTSV CXADR CYP26A1 DAPK1 DCP2 DNMT3B EPCAM FGFR2 FKBP1B FRAT2 GCH1 GLDC GPM6B H3-3A HEY2 HFE HSD17B4 IDO1 JARID2 KIF5C LCK LEFTY2 LIN28A LPP MAP7 MBD2 MRS2 MSH6 MYCN NANOG NUP210 OVOL2 PELI1 PHC1 PIPOX PODXL POU5F1 PPM1E PPP1R16B PRNP PSIP1 RAB25 RABGAP1L RND2 RNF44 RNMT RXYLT1 SALL2 SCNN1A SEMG1 SEPHS1 SMPDL3B SOX2 TERF1 TNNI3 TOX3 TRIM24 TXNRD1 UGT8

Column: Table_1.xlsx-ST3-Unnamed_14
Caption: Click here for additional data file
Genes (175): ABCG1 ACTRT3 ADH5 AFTPH ALX1 APLP1 ARHGDIB ARMC9 ARMCX2 ARRB2 ASCC3 ATP11C BBS9 BCAT1 BCKDHB BMPR1A BOD1 BUB1B C14orf119 CCDC90B CCL26 CCNA2 CCNB1 CCNG1 CCR1 CD53 CDC123 CDC25A CDH6 CENPE CENPH CENPI CHEK2 CMBL CPSF3 CTSH CTSS DACT1 DCUN1D5 DDX1 DEPDC1B DHX15 DIAPH3 DIMT1 DLGAP5 DNMT3B DPH3 DTD1 EIF2AK4 EIF2B3 ERCC2 FANCB FBXO22 FGF2 FST FYB1 FZD2 GBE1 GDF3 GIMAP1 GIMAP5 GIMAP6 GIMAP7 GIMAP8 GNL2 GPX8 H4C3 HAS2 HAT1 HAUS1 HAUS6 HDAC2 HDX HESX1 HLA-DMB HLA-DPA1 HLA-DQA1 HLA-DRB5 HMGA2 HTR7 IARS1 ICMT IGF2BP1 IL10RA INHBE IPO5 JUNB KIF11 KIF20A KIF23 KIF7 KMT2C LIN28B MCM10 MCM4 MCM6 MED20 MIS18A MLLT6 MMADHC MRPL3 MS4A7 MSH2 MSH6 MTHFD1L MTHFD2 MTREX MXI1 MYCN NDC80 NMNAT2 NPR3 NREP NUSAP1 ORC1 OSTC PAICS PDE4C PDHB PECAM1 PFAS PILRB PLAA PLRG1 POGLUT2 POLE2 PRIM1 PTPRC PUM3 RAB3B RAD1 RARS1 RARS2 RCSD1 RGCC RIOK2 ROR1 RPF2 RRAS2 RSAD2 RTRAF SAMM50 SAT1 SEC11A SIRAL1 SKP2 SLC24A1 SLC25A3 SMARCC2 SMIM20 SNRPD3 SNX8 SOHLH2 SPDL1 TARDBP TBC1D16 TBCE TET1 TEX10 TM2D2 TMEM273 TNFSF10 TRIM24 TRNT1 TRPC4 TSHZ2 UBE2K UBXN2A UGGT2 UTP6 XPOT XRCC5 XXYLT1 ZBTB20 ZKSCAN7

Column: Table_1.xlsx-ST3-Unnamed_15
Caption: Click here for additional data file
Genes (17): AK3 DPPA4 DUSP6 FAM162A FRAT2 GAL LEFTY1 MYO10 PLP1 POLR3G POU5F1 PROM1 PSIP1 RNF138 SEPHS1 VRK1 VSNL1

Column: Table_1.xlsx-ST3-Unnamed_16
Caption: Click here for additional data file
Genes (323): ABCB7 ACAD8 ADH5 ADSL ALDH7A1 ALDOC AMOTL2 ANP32E APEX1 ATP5PF ATP5PO AURKA AURKB BANF1 BAX BCAT1 BIRC5 BLM BRIX1 BTF3 BUB1 BUB1B BUB3 CBX3 CCNA2 CCNB2 CCNC CCND1 CCND2 CCNF CCT5 CDC20 CDC34 CDC6 CDC7 CDCA3 CDCA5 CDCA7 CDCA8 CDK4 CDKN1C CDKN3 CHAF1A CHEK1 CHEK2 CISD1 CKAP2 CKS1B CKS2 CLPP COQ3 COX5B CRABP2 CSE1L CSRP2 CTNNA1 CTSC CYCS DAP3 DARS2 DBF4 DDX18 DEK DHX9 DLAT DLGAP5 DNMT1 DPP3 DTYMK E2F3 EBNA1BP2 ECHS1 EEF1E1 EEF2 EIF2S2 EIF2S3 EIF3A EIF3I EIF3K EIF3L EIF4A1 EIF4B EIF4EBP1 EIF6 ELOVL6 EMC8 ENO1 ERP29 ETFA EXO1 EXOSC7 FARSA FBL FDPS FGFR1 FH G3BP1 GART GEMIN6 GJA1 GLDC GLO1 GMNN GNA14 GNL3 GNPDA1 GSPT2 GTSE1 HADH HAT1 HAUS1 HDAC1 HELLS HMGB2 HMGN5 HNRNPA1 HNRNPAB HNRNPK HNRNPL HSPA14 HSPA9 HSPE1 IARS1 IPO9 JPT1 KGD4 KIF11 KIF20A KIF22 KIF23 KIF4A KPNA2 KPNA6 KRAS LMNB1 LSM10 LSM2 LSM4 LSM5 LYPLA1 MAD2L1 MAPK13 MCM2 MCM3 MCM4 MCM5 MCM7 MID1IP1 MRPL11 MRPL12 MRPL13 MRPL15 MRPL16 MRPL37 MRPL39 MRPL4 MRPS17 MRPS18B MRPS2 MRPS28 MRPS30 MRTO4 MSH2 MTF2 MTHFD2 MYBL2 MYC NAP1L1 NASP NCAPD2 NCAPH NCBP2 NDC80 NDUFA11 NDUFA9 NDUFAB1 NDUFB10 NDUFB7 NDUFB8 NDUFS2 NEK2 NHP2 NIFK NIP7 NIPSNAP1 NLN NME2 NME4 NONO NOP10 NOP2 NT5DC2 NTHL1 NUCLEOLIN NUP107 NUSAP1 ORC1 OTX2 PA2G4 PABPC1 PARP1 PCNA PDCD2 PDHA1 PDIA4 PDPN PHB1 PHC1 PHF5A PIPOX PLK1 PLK4 POLD1 POLE2 POLR2F POLR3K POP7 PPM1G PPP4C PRDX1 PRIM1 PRIM2 PRMT1 PROM1 PRPS1 PSMA5 PSMA7 PSMB5 PSMB6 PSMD14 PSME3 PUS1 RAB34 RACGAP1 RAD18 RAD23B RCC1 RCC2 RCN2 RFC3 RNPS1 RPA2 RPA3 RPL10A RPL13 RPL22 RPL27A RPP40 RPS12 RPS16 RPS19 RPS23 RPS27 RPS3 RPS5 RPS8 RPSA RRM1 RRM2 RUVBL1 RUVBL2 SDHC SDHD SEPHS2 SERPINH1 SET SINHCAF SLC16A1 SLC25A5 SLC2A1 SMC2 SMC4 SNRNP40 SNRPA SNRPA1 SNRPD1 SNX5 SOX2 SPAG5 SQLE SRSF10 SS18 SSB STIP1 STOML2 SUMO1 TCF19 TCF7L1 TCOF1 TEAD2 TERF1 TGIF2 THOC3 TIMCC TIMM13 TIMM44 TIMM8A TIMM8B TMEFF1 TOP2A TP53 TRIP13 TRIP6 TTK U2AF1 UBE2G1 UBE2V2 UGDH UQCR11 UQCRH UTP18 VBP1 VRK1 WBP11 WDHD1 WDR77 WEE1 XPO1 XRCC5 YAP1 YY1 ZIC3 ZNF22

Column: Table_1.xlsx-ST3-Unnamed_17
Caption: Click here for additional data file
Genes (78): ASPM ATAD2 BIRC5 BUB1 BUB1B CCNA2 CCNB1 CCNB2 CDC20 CDC7 CDKN3 CENPA CENPF CENPU CEP55 CKS1B CKS2 DBF4 DLGAP5 DSCC1 ECT2 ESPL1 FBXO5 FEN1 FOXM1 GPSM2 GTPBP4 HMGB2 HMMR ISG20L2 KIF11 KIF14 KIF15 KIF20A KIF23 KIF2C KIF4A MAD2L1 MCAM MCM4 MCM6 MELK MIS18A MSH2 MTIF2 NCAPG NCAPH NEK2 NUSAP1 OIP5 PAICS PBK PCLAF PDSS1 PRC1 PTTG1 RACGAP1 RAD51 RAD51AP1 RCC1 RFC4 RRM2 SKP2 SMC2 SMC4 SNRPA1 SPDL1 STMN1 TALDO1 TBC1D31 TOP2A TPX2 TRIP13 TTC13 TTK UBE2C UCK2 ZWINT

Column: Table_1.xlsx-ST3-Unnamed_18
Caption: Click here for additional data file
Genes (52): ACVR2B AFP B3GALT5 CBL CD24 CD9 CRIPTO DMKN DNMT3B DPPA4 FAM124A FAM199X FOXD3 FOXH1 G2E3 GATA6 GDF3 GJA1 HAND1 IL6ST LEFTY1 LIFR LIN28A MAN2A1 MARVELD2 MGST1 NANOG NANOS1 NDUFAF7 NT5DC1 PODXL POU5F1 PUM1 PUM2 RESF1 RFWD3 SOX1 SOX17 SOX2 STAT3 TCF3 TENT5B TERF1 TRIM71 TRMT1 TRMT13 UFM1 UGP2 UGT8 USP44 ZFP42 ZIK1

Column: Table_1.xlsx-ST3-Unnamed_19
Caption: Click here for additional data file
Genes (968): AARS1 AASS ABCE1 ABHD17B ABRACL ACTA1 ACTC1 ACTN3 ACVR2B ADA2 ADAM19 ADAM23 ADCY2 ADD2 ADGRG2 ADGRL2 ADM ADNP ADSL AFP AGL AGPS AK3 AKAP1 AKIRIN1 ALDH7A1 ALPL AMD1 AMMECR1 ANAPC1 ANK2 ANKHD1 ANKRD10 ANOS1 AP1M2 AP1S2 APBB2 APEX1 API5 ARF3 ARFGEF1 ARHGAP19 ARHGAP45 ARHGAP8 ARL5B ASPM ASS1 ATE1 ATIC ATP1A2 ATP1B3 ATXN7L1 AURKB AUTS2 AZIN1 B3GAT1 B3GNT7 BAX BCAT1 BCCIP BCL2L12 BCOR BEND3 BICD1 BIRC5 BLM BMAL2 BMP2K BMP7 BMPR1A BOP1 BPTF BRAF BRIX1 BRWD1 BST2 BUB1 BUB1B BUB3 BZW1 C1QBP CA11 CABLES1 CACHD1 CACNA2D3 CADPS2 CALB1 CALU CAPRIN2 CARHSP1 CASP3 CBS CBX3 CBX5 CCAR1 CCKBR CCL26 CCM2L CCNA2 CCNB1 CCNC CCT5 CCT8 CD200 CD24 CD2AP CD9 CDA CDC20 CDC25A CDC6 CDC7 CDCA5 CDCA7 CDH1 CDH6 CDT1 CDYL CEBPZ CENPA CENPE CENPF CENPH CENPK CENPN CENPQ CENPU CENPV CEP44 CER1 CHAF1A CHAF1B CHD1 CHEK1 CHEK2 CHGA CHORDC1 CHST4 CHST7 CHST8 CIB2 CISD1 CKAP2 CKAP5 CKS1B CKS2 CLDN10 CLDN6 CLDN7 CLIC4 CNIH4 CNMD CNOT11 CNOT7 CNTNAP2 COA7 COBL COCH COL18A1 COQ3 COX6A1 COXFA4 CRABP1 CRABP2 CRIPTO CRKL CRLF1 CRMP1 CRYM CSE1L CSRP2 CST1 CTBP2 CTCF CTH CTPS2 CTSC CTSV CXADR CXCL12 CYP26A1 CYP2S1 DARS2 DCAF13 DCLK1 DCP2 DCPH1 DDIAS DDX18 DDX21 DDX25 DDX46 DEK DEPDC1B DESI2 DHFR DHFR2 DHX29 DHX9 DIAPH2 DIDO1 DKC1 DLAT DLG3 DLGAP5 DMKN DNA2 DNAAF2 DNAJB6 DNAJC2 DNMT3A DNMT3B DNTTIP2 DPH5 DPP3 DPPA4 DPYSL3 DPYSL5 DSCC1 DSG2 DSP DTYMK DUSP16 DUT E2F5 ECT2 EEF1A1 EEF1E1 EFS EGLN3 EIF1AX EIF2S1 EIF3A EIF3B EIF3E EIF3H EIF4A1 EIF4E EIF4EBP1 EIF5B ELOVL6 ENAH ENHO ENO2 ENPP1 EOGT EOMES EPB41L4B EPCAM EPHA1 EPHX3 EPRS1 ERBB2 ESF1 ETV1 ETV4 EXOC2 EXOSC2 EXOSC5 EXOSC7 EXOSC9 EXTL2 F2RL1 FABP5 FAM124A FAM131B FANCG FANCL FAR2 FARSB FBXO5 FCHO1 FEN1 FEZ1 FGF13 FGF2 FGFR1 FGFR3 FGFR4 FIGNL1 FKBP1B FKBP3 FKBP5 FNBP1L FOXA3 FOXD3 FOXN3 FOXO1 FRAS1 FRAT2 FSD1 FUBP1 FXR1 FZD5 FZD7 G3BP1 G3BP2 GABRA1 GABRA5 GABRB3 GAD1 GAL GALNT1 GALNT12 GALNT17 GAP43 GART GCLC GCSH GDF3 GEMIN4 GFPT2 GINS2 GINS4 GJA1 GJC1 GLDC GLI2 GLMN GLS2 GMFB GMNN GNAL GNG4 GNL2 GNL3 GNPTAB GPC4 GPM6B GPR160 GPR19 GPRC5B GRB14 GRB7 GRPR GRTP1 GTF2E1 GULP1 GYG2 H2AX H4C12 HACL1 HAS3 HASPIN HAUS1 HAUS4 HAUS6 HDAC2 HELLS HERC5 HESX1 HEY2 HIKESHI HIP1 HLTF HMBS HMGA1 HMGB2 HMGB3 HMGN2 HMMR HNRNPA1 HNRNPAB HNRNPL HNRNPU HOMER1 HOOK1 HPS3 HSD11B2 HSD17B4 HSP90B1 HSPA14 HSPA4 HSPA8 HSPA9 HSPD1 HSPE1 HTR1D ICE2 ID1 IDH1 IDO1 IFI30 IFITM1 IGDCC3 IGF2BP1 IGF2BP2 IGF2BP3 IGFBP2 IL17RD ILF3 IMPA1 IMPA2 IMPDH2 INTS13 INTS2 IPO5 IPO7 IPO9 IQGAP2 IRX2 ITGA6 ITGB5 ITPR3 ITSN1 JADE1 JARID2 JMJD1C JMY JPT2 KAT7 KCNK5 KCNN2 KCNQ2 KCNS3 KCTD14 KDM2B KIF1A KIF20A KIF23 KIF2C KIF4A KIF5C KIFC2 KLHL7 KLKB1 KNTC1 KPNA2 KRR1 KRT18 KRT8 KRTCAP3 LAPTM4B LARGE2 LARP7 LARS1 LARS2 LCK LDB2 LEFTY1 LEFTY2 LGALS1 LGALS8 LGR4 LIG1 LIN28A LINGO1 LMNB1 LMNB2 LPAR4 LRIG1 LRP8 LRRC8B LRRN1 LRTM1 LSM5 LSM6 LSM7 LSR LUC7L LUC7L3 LYAR LYPLA1 M6PR MAD2L2 MAK16 MAL2 MAN2A1 MAP4K1 MAP7 MARVELD2 MARVELD3 MASTL MAT2A MAT2B MATK MATR3 MBD2 MCL1 MCM10 MCM2 MCM3 MCM4 MCM5 MCM6 MCM7 MDN1 MED14 MED30 MEGF8 MEST METAP1 METTL3 METTL8 MFAP2 MFAP3L MFGE8 MGME1 MGST1 MICB MIS18A MIS18BP1 MLLT10 MMP1 MMP25 MND1 MRE11 MRPL1 MRPL11 MRPL12 MRPL15 MRPL37 MRPL42 MRPS30 MRPS9 MRS2 MSH2 MSH6 MT1F MT1H MT1X MTA3 MTARC1 MTF2 MTHFD1 MTHFD2 MTIF2 MYB MYBL2 MYC MYCN MYEF2 MYL7 MYO10 MYO19 MYO5C MYRIP NAA15 NAE1 NAMPT NANOG NAP1L1 NAP1L2 NAP1L3 NASP NCAPG2 NCAPH NDC80 NDUFAF4 NDUFAF7 NECAB1 NECTIN3 NEFL NFE2L3 NFYB NIFK NIPBL NIPSNAP1 NLGN4X NLGN4Y NLN NLRP2 NME1 NME2 NMRK2 NMU NOC3L NOCT NODAL NOLC1 NOP10 NOP16 NOP56 NOVA1 NPM1 NPM3 NPTX2 NR2C2AP NR6A1 NSD1 NTHL1 NTS NUBP1 NUCKS1 NUCLEOLIN NUDT1 NUDT15 NUDT21 NUDT5 NUFIP1 NUP107 NUP160 NUP205 NUP35 NUP37 NUP54 NUP62 NUP88 NUSAP1 OAZ2 OBI1 OCLN OGA OIP5 OLFM1 ORC1 ORC2 ORC3 OSBPL9 OTX2 PAICS PAK1 PAK1IP1 PALD1 PANK2 PARP1 PASK PAWR PAXIP1 PBX1 PCDH1 PCLAF PCNA PDCD2 PDE6G PDE9A PDK1 PDPN PFAS PFDN4 PFN1 PGK1 PGM1 PHIP PIAS2 PIF1 PIGW PIK3CB PIM1 PIM2 PIPOX PITPNC1 PITX2 PKD2 PKP4 PLA2G3 PLAAT3 PLCB3 PLCL2 PLK4 PLP1 PLPP1 PLPP2 PLS1 PLS3 PMAIP1 PMEL PNISR PNMT PNN PODXL POLA1 POLD1 POLE2 POLR1B POLR1G POLR2D POLR3G POLR3K POU2F1 POU5F1 PPAT PPM1B PPP1CC PPP1R16B PPP1R1A PPP2R1B PPP2R2B PPP6R3 PPTC7 PRDM14 PRDX1 PRDX2 PRIM1 PRIM2 PRKAA2 PRKCB PRKCI PRKCQ PRKDC PRKX PRODH PROM1 PRPF40A PRPS1 PSIP1 PSMA2 PSMA3 PSME3 PSTK PTBP1 PTK7 PTPN2 PTPRG PTPRZ1 PTTG1 PUM3 PUS1 PWP2 PYCR2 RAB3B RABGAP1L RAD51 RAD51AP1 RAD54B RAP1GAP2 RARRES2 RASL11B RBBP6 RBBP8 RBM14 RBM28 RBM39 RBPJ RBPMS2 RCC1L RCC2 RECQL RET RFC2 RFC3 RFC4 RFC5 RGMA RGS17 RIF1 RLIM RMI1 RNASEH2A RNF125 RNF138 RNF41 RNMT ROBO1 ROR1 RPA3 RPF2 RPL12 RPL24 RPL39L RPL4 RPL6 RPL7 RPLP0 RPRM RPS19 RPS2 RPS24 RRAS2 RRM1 RRM2 RRP15 RRP1B RRP9 RRS1 RSL24D1 RUMY1 RUVBL1 SACK1D SACS SALL1 SALL2 SALL3 SALL4 SCG3 SCGB3A2 SCLY SCNN1A SEC22C SEMA3A SEMA4C SEMA5B SEMA6A SENP3 SEPHS1 SERBP1 SERPINB9 SERPINH1 SET SF3A1 SFRP1 SFRP2 SH2B3 SINHCAF SIRT1 SKIL SKP2 SLC13A3 SLC16A1 SLC1A5 SLC25A29 SLC29A1 SLC29A2 SLC2A3 SLC38A1 SLC39A10 SLC3A2 SLC4A11 SLC5A6 SLC6A8 SLC7A3 SLC7A8 SMARCA5 SMC2 SMC6 SMPDL3B SMS SNRNP40 SNRPA SNRPA1 SNRPD2 SNRPD3 SNRPF SNRPN SNTB1 SORD SORL1 SOX11 SOX2 SOX3 SPAG5 SPRY1 SPRY4 SRP72 SRRM1 SRSF1 SRSF11 SRSF7 SS18L2 SSB SSBP1 ST6GAL1 STC1 STRBP SUPT16H SWAP70 SYNC SYNGR3 SYT6 TACC3 TAF4B TAF9B TARS1 TASOR2 TCEA1 TCF7L1 TDRP TEAD4 TENT5B TERF1 TET1 TFAM TFAP2C TFRC TGS1 THEMIS2 THOC1 THY1 THYN1 TIA1 TIMP4 TIPIN TK1 TKT TMEFF1 TMEM121B TMEM131L TMPO TMX1 TNFRSF8 TNNI3 TNNT1 TNPO1 TNPO3 TOMM40 TOP2A TOX3 TPD52 TPM1 TPM3 TPX2 TRERF1 TRIM14 TRIM2 TRIM22 TRIM24 TRIM36 TTC19 TTF2 TTK TUBA4A TUBB TUBB6 TXLNG UACA UBA2 UBA3 UBE2C UCHL1 UGGT1 UGP2 UGT8 UNC5D UNG UQCRH USO1 USP1 USP28 USP32 USP44 USP46 USP9X USP9Y UTF1 UTP18 UTP20 VANGL2 VBP1 VENTX VRK1 VRTN VSNL1 WDHD1 WDR12 WDR3 WDR4 WFDC2 WWC2 XPO1 XRCC5 YBX2 YTHDF2 ZBTB3 ZFP42 ZIC2 ZIC3 ZMYM2 ZNF107 ZNF117 ZNF146 ZNF195 ZNF257 ZNF267 ZNF273 ZNF281 ZNF331 ZNF398 ZNF43 ZNF48 ZNF518A ZNF567 ZNF589 ZNF614 ZNF638 ZNF770 ZNF93 ZSCAN10 ZSCAN18

Column: Table_1.xlsx-ST4-Unnamed_1
Caption: Click here for additional data file
Genes (276): AAK1 ABI3 ACLY ADCK5 AGT AKR1B1 AKT1 ALOX15B AR ARPC1B ASF1A ASPH ATF7IP ATM AURKA AXL BAG3 BCL6 BHLHE40 BLK BLVRA BMI1 BRAF BRCA1 BRD7 BTG3 CAV1 CAVIN1 CBX7 CBX8 CCN1 CCND1 CDK1 CDK18 CDK2AP1 CDK4 CDK6 CDKN1A CDKN1B CDKN1C CDKN2A CDKN2AIP CDKN2B CEBPB CENPA CHEK1 CIP2A CKB CPEB1 CSNK1A1 CSNK2A1 CTNNAL1 CXCL1 CXCR2 DDB2 DEK DGCR8 DHCR24 DHX9 DLX2 DPY30 DUSP16 DUSP3 E2F1 EHF ENDOG EPHA3 ERRFI1 ETS1 ETS2 EWSR1 EZH2 FASTK FBXO31 FOS FOXM1 FOXO3 FXR1 G6PD GAPDH GATA4 GKN1 GLB1 GNG11 GRK6 HDAC1 HDAC4 HEPACAM HIVEP1 HJURP HK3 HMGB1 HRAS HSPA5 HSPB2 ID1 ID4 IFNG IGFBP1 IGFBP3 IGFBP5 IGFBP6 IL1A ING1 ING2 IRF3 IRF5 IRF7 ITGB4 ITPK1 ITPKB ITSN2 KCNJ12 KDM4A KDM5B KL KSR2 LATS1 LEO1 LGALS3 LIMA1 LIMK1 MAD2L1 MAGEA2 MAGOH MAGOHB MAP2K1 MAP2K2 MAP2K3 MAP2K6 MAP2K7 MAP3K6 MAP3K7 MAP4K1 MAPK12 MAPK14 MAPKAPK5 MAST1 MATK MCL1 MCRS1 MDH1 MECP2 MMP9 MOB3A MORC3 MVK MXD4 MYC MYLK NADK NANOG NDRG1 NEK1 NEK4 NEK6 NFE2L2 NINJ1 NOTCH3 NOX4 NR2E1 NTN4 NUAK1 OTX2 P3H1 PAK4 PATZ1 PBRM1 PCGF2 PDCD10 PDIK1L PDPK1 PDZD2 PEBP1 PEX19 PIAS4 PIK3C2A PIK3R5 PIM1 PKM PLA2R1 PML PMVK PNPT1 POT1 POU5F1 PPM1B PPM1D PRKCD PRKCH PRMT6 PROX1 PRPF19 PSMB5 PSMD14 PTTG1 RAD21 RAF1 RB1 RBP2 RBX1 RNASEL RPS6KA6 RSL1D1 RUNX1 RUVBL2 SELENOH SENP1 SENP2 SENP7 SERPINE1 SFN SGK1 SIK1 SIN3B SIRT1 SIRT6 SIX1 SLC13A3 SLC16A7 SMARCA4 SMARCB1 SMG1 SMURF2 SNAI1 SOCS1 SOD1 SORBS2 SOX2 SOX5 SP1 SPIN1 SPOP SRC SREBF1 SRSF1 STAT5B STK32C STK40 SUPT5H SYK TACC3 TBX2 TERF2 TERT TFAP4 TFDP1 TGFB1I1 TLR3 TMSB4X TNFSF13 TNFSF15 TOP1 TP53 TP63 TPR TRIM28 TRPM8 TXN TXNIP TYK2 UBTD1 USP1 VEGFA VENTX WNT16 WNT2 WRN WT1 WWP1 XAF1 YAP1 YPEL3 ZFP36 ZMAT3 ZNF148

Column: Table_1.xlsx-ST5-Supplementary_Table_5_Genes_Enriched_in_Differentially_Methylated_Sites
Caption: Click here for additional data file
Genes (11): ABLIM1 ABR B3GALT4 B3GNT5 COXFA4L3 EPM2AIP1 HHEX KCNJ3 PPP1R18 RNF130 TOGARAM1

Column: Table_1.xlsx-ST12-Supplementary_Table_12_Hub_genes_obtained_from_four_different_machine_learning_methods
Caption: Click here for additional data file
Genes (17): BCL6 CHEK1 CSNK1A1 CXCL1 ETS2 FASTK GLB1 IGFBP3 IRF7 LIMK1 MAD2L1 MECP2 NOTCH3 PDPK1 PTTG1 UBTD1 WRN

Column: Table_1.xlsx-ST12-Unnamed_1
Caption: Click here for additional data file
Genes (18): BRCA1 CHEK1 CSNK1A1 CXCL1 FASTK IGFBP3 IRF7 LIMK1 MAD2L1 NEK4 NOTCH3 PBRM1 PDPK1 PTTG1 SRSF1 UBTD1 WRN YPEL3

Column: Table_1.xlsx-ST12-Unnamed_2
Caption: Click here for additional data file
Genes (9): CDKN2A CSNK1A1 CXCL1 IGFBP3 IRF7 LIMK1 PDPK1 UBTD1 WRN

Column: Table_1.xlsx-ST12-Unnamed_3
Caption: Click here for additional data file
Genes (10): CDKN2A LIMK1 NEK4 NOTCH3 NOX4 SIN3B SIX1 SRSF1 WRN YPEL3
